Source: Rummagene, which extracts columns of genes from supplementary tables. Genes are given as human symbols even where the study used another organism, and not in the table's order.

Genes (1200): AACS, AADAT, AAGAB, ABCA2, ABCB6, ABCC10, ABHD16A, ABI2, ABLIM1, ABTB2, ACAD8, ACADM, ACBD6, ACLY, ACOT11, ACOT7, ACSF2, ACSF3, ACTR1A, ACTR3B, ACTR8, ADA, ADAM19, ADAMTS14, ADAMTSL5, ADAP2, ADARB1, ADAT3, ADGRA3, ADISSP, ADK, AEBP2, AFF4, AFTPH, AGPAT2, AGPAT3, AGPAT5, AGPS, AHCYL1, AHDC1, AIDA, AK4, AKAP9, AKIP1, AKR1B1, AKT2, ALAD, ALCAM, ALDH3A2, ALDH4A1, ALG1, ALG12, ALG9, ALKBH6, AMPD3, ANAPC7, ANKRD18A, ANKRD54, ANKS1A, ANKS3, ANO8, ANP32E, ANXA6, AP1B1, AP1M1, AP2A1, AP2B1, AP3B1, AP3M1, AP4M1, APAF1, APBA3, APBB3, APEX2, APH1A, APIP, APPL1, ARAP1, ARAP3, ARB2A, ARHGAP1, ARHGAP19, ARHGEF16, ARHGEF18, ARHGEF3, ARHGEF4, ARMC10, ARMC6, ARPC1A, ARPC2, ARPC4, ARVCF, ASAH1, ASAH2B, ASB1, ASCC1, ASCC3, ASF1B, ASPSCR1, ATG13, ATG9A, ATIC, ATP13A2, ATP5F1A, ATP5MC2, ATP5PO, ATP6V1C1, ATPAF1, ATR, ATRIP, ATRX, AUH, B4GALNT1, B4GALT2, B4GALT3, BCAP31, BCAS4, BCL2L13, BCL2L2, BDH1, BECN1, BFAR, BID, BIN1, BKGD, BLTP1, BNIP3, BOK, BORCS8, BRAF, BRAT1, BRD7, BSCL2, BTBD10, BTBD2, BTBD3, BTRC, C12orf75, C15orf40, C16orf46, C18orf32, C19orf47, C1D, C1orf159, C3orf52, CABIN1, CACNA1H, CALD1, CAMK1, CAMTA1, CAMTA2, CAPG, CARM1, CASP3, CBFA2T3, CBLC, CBR4, CBX5, CC2D1B, CCDC112, CCDC25, CCDC51, CCDC66, CCDC90B, CCHCR1, CCNI, CCNQ, CCNY, CD164, CD55, CD9, CDC14B, CDC25C, CDC42BPG, CDC7, CDH24, CDK3, CDK5RAP2, CENPA, CENPK, CENPM, CENPV, CENPW, CEP104, CEP20, CEP57, CEP57L1, CEP72, CFAP410, CFDP1, CHCHD10, CHCHD5, CHD4, CHID1, CHKA, CHRNA5, CIAO2A, CIT, CKS1B, CLCN2, CLCN7, CLDN15, CLDN7, CLIP4, CLNS1A, CLPB, CLPTM1, CLPX, CLSPN, CLTA, CMPK1, CMTM8, CNIH4, CNKSR1, CNOT6, CNTROB, COL18A1, COMMD10, COPS8, COQ6, COQ8A, COQ8B, COX17, COX5A, COX7A2, CPA4, CPAP, CPSF2, CRACR2A, CRK, CRLS1, CROCC, CRYZ, CRYZL1, CSNK2B, CSTPP1, CTNNBL1, CTNND1, CTRL, CTSB, CTSL, CUEDC2, CUL5, CUTC, CUX1, CYB561D2, CYB5R3, CYFIP1, DAG1, DARS1, DCAF13, DCAF17, DCP1A, DCTN2, DDB2, DDHD2, DDX19B, DDX60L, DEAF1, DEF6, DELE1, DENND11, DENND2D, DENND5A, DENND5B, DENR, DFFB, DGCR6L, DHX16, DHX35, DHX37, DHX40, DIAPH1, DIAPH3, DIP2A, DIP2B, DIS3L, DIS3L2, DLD, DLST, DNAJA3, DNAJB2, DNAJC1, DNAJC19, DNAJC4, DNAJC7, DNMT3B, DOCK9, DOK4, DPCD, DPH1, DPM1, DPY19L1, DSP, DVL3, EARS2, EBPL, ECHDC1, ECHDC2, ECSIT, EED, EEF2K, EEF2KMT, EGFL7, EGFL8, EGLN1, EHF, EIF2AK2, EIF4A1, EIF6, ELAC2, ELAVL1, ELMO3, ELOA, ELP3, EME2, ENTPD4, EPB41, EPB41L2, EPHB4, EPOR, EPS15, EPS15L1, EPS8L1, ERAL1, ERC1, ERLEC1, ERO1A, ESD, ESYT2, ETFA, ETV4, EXOC5, EXOSC7, EZH1, FAAH, FAM111A, FAM120B, FAM131A, FAM133B, FAM168A, FAM193B, FAM241B, FAM53B, FANCD2, FARSA, FBH1, FBXL19, FBXL3, FBXO17, FBXO38, FBXW11, FBXW9, FCHSD1, FES, FGFR3, FKBP1A, FKBP2, FKBP8, FLCN, FLVCR1, FLYWCH2, FNTB, FPGS, FRAS1, FSTL3, GAMT, GATD3, GCDH, GCLC, GCLM, GCSH, GDI2, GEN1, GFM2, GLI4, GLMN, GLMP, GLRX3, GMEB1, GMFB, GNB1, GNB3, GNPAT, GNPDA1, GOLGA3, GOLGA8B, GOLIM4, GOLM2, GON4L, GORASP1, GOSR1, GPATCH2, GPC1, GPR107, GPSM1, GRB7, GRIPAP1, GRN, GRTP1, GSK3A, GSK3B, GTF2H3, GTF3C3, GUCA1B, GUF1, HACD3, HACL2, HADHA, HAS3, HAUS1, HAUS7, HCFC1R1, HEATR6, HEMK2, HIBCH, HINFP, HIPK2, HMBS, HMGXB4, HNRNPUL2, HPS5, HSDL2, HSH2D, HSPE1, HSPG2, HYCC1, HYI, HYLS1, ICE2, ICMT, ICOSLG, IFNAR2, IFNGR2, IFT122, IFT20, IFT25, IFT43, IFT54, IGHMBP2, IKBIP, IKBKB, IL27RA, IL4R, ILKAP, IMMT, IMPA1, INO80B, INSIG2, INTS3, INTS8, IPO11, IPO9, IQSEC1, IRF9, ISOC2, ITFG2, ITGB1BP1, ITGB4, ITGB5, ITPK1, JKAMP, JMJD7-PLA2G4B, JOSD2, JTB, JUP, KANK2, KCNAB2, KCNG1, KCNH3, KCTD13, KCTD15, KCTD17, KCTD9, KDM1B, KDM5C, KIAA0040, KIAA0319L, KIAA0930, KIF13A, KIF20B, KIF9, KLHDC10, KLHDC3, KLHL20, KLK7, KLK8, KNTC1, KRTCAP3, KTN1, KYAT3, L3MBTL2, L3MBTL3, LAMTOR3, LAPTM4B, LARP1B, LARS1, LARS2, LCLAT1, LCORL, LDAH, LDLRAD3, LEMD2, LEPROTL1, LIAS, LIG3, LLGL1, LMBR1L, LONP2, LPGAT1, LRBA, LRCH3, LRIF1, LRRC20, LRRFIP1, LSM1, LSM2, LSM6, LTO1, LY6G5B, MACROH2A2, MADD, MAGOH, MAGOHB, MAL2, MALL, MAN1B1, MANBAL, MAP2K2, MAP3K3, MAP3K6, MAP4K4, MAP4K5, MAP7, MAPK15, MAPK8IP3, MAPKAP1, MAPKAPK3, MAPKAPK5, MARF1, MARVELD2, MARVELD3, MAST1, MAU2, MBD6, MBIP, MCAM, MCCC2, MCM6, MCOLN1, MDP1, MED12, MEF2A, MEF2B, MEST, METAP1, METRN, METTL15, METTL5, METTL6, MFAP2, MFGE8, MGA, MGST1, MICAL2, MIER2, MKKS, MKNK1, MKX, MLXIPL, MMP15, MMS22L, MNAT1, MND1, MON1B, MON2, MOSMO, MPHOSPH6, MPI, MPP3, MPP7, MRPL35, MRPL48, MRPL58, MRPS10, MRPS16, MRPS18A, MRPS24, MRPS27, MRS2, MRTFB, MTCH2, MTCP1, MTHFD1, MTHFD1L, MTHFD2L, MTHFS, MTMR12, MTMR14, MTMR3, MTNAP1, MTO1, MTOR, MYBL2, MYCBP2, MYL6B, MYL9, MYO5A, MYSM1, MZF1, MZT2B, NAA35, NACA, NAGK, NANS, NAPG, NAXE, NBL1, NBPF8, NBPF9, NCOA1, NDC80, NDEL1, NDFIP2, NDUFA2, NDUFAF2, NDUFB1, NDUFB5, NDUFB9, NDUFS1, NDUFS8, NECAP2, NEDD1, NEMF, NEMP1, NENF, NFIA, NFIX, NFKBID, NFYB, NGLY1, NHERF2, NIF3L1, NIPA1, NIPBL, NIPSNAP2, NKD2, NME1, NME1-NME2, NME2, NMRAL1, NMT2, NOMO3, NOS3, NOTCH1, NPEPL1, NPLOC4, NPR2, NPRL3, NPTN, NQO1, NR1H3, NRBP2, NRF1, NSL1, NSMCE1, NTPCR, NUB1, NUBP1, NUCKS1, NUDCD1, NUDT1, NUDT3, NUP155, NUP210, NUP37, NUS1, OCRL, ODF2L, ODR4, OGFOD2, OLA1, OMA1, ORC3, ORMDL1, OSBPL6, OSMR, OST4, OSTF1, OTUD5, OXR1, P2RX5, P4HA1, PABPC1L, PACC1, PACS2, PAK4, PAN2, PAN3, PANX1, PAQR5, PARD3, PARK7, PARL, PARP4, PATL1, PAXIP1, PBRM1, PCBP2, PCBP4, PCGF2, PCLAF, PCNX1, PCSK9, PCYT1A, PCYT2, PDAP1, PDCD10, PDCD6, PDCD6IP, PDHA1, PDLIM5, PDLIM7, PEDS1, PEX14, PFDN6, PGD, PHACTR4, PHF14, PHF8, PIAS4, PIGT, PIK3CB, PIP4K2B, PIP5K1C, PITHD1, PITPNA, PJA1, PLA2G12A, PLD3, PLEK2, PLEKHG2, PLEKHG4, PLOD1, PLOD2, PMM1, PNPLA6, PNPO, POC1A, POLD4, POLDIP2, POLE2, POLM, POLQ, POLR3A, POLR3F, POLR3GL, POR, PPA1, PPARD, PPARGC1B, PPIL2, PPIP5K2, PPP1R12A, PPP1R8, PPP2R1A, PPP2R1B, PPP3CA, PRDX5, PRICKLE3, PRIM1, PRKAA1, PRKD2, PRKRA, PRKRIP1, PRMT2, PRMT7, PROM1, PROSER3, PRPF18, PRPSAP1, PRR13, PRR22, PRR5, PRUNE1, PSAP, PSEN2, PSMA5, PSMB1, PSMB2, PSMB3, PSMD1, PSMD5, PSMD9, PSME3, PSMG1, PSMG2, PSMG4, PSTPIP2, PTER, PTGR1, PTMS, PTPMT1, PTPN11, PTPN18, PTPN2, PUS7, PYCR2, QSER1, QTGAL, R3HDM1, RAB14, RAB1A, RAB2A, RAB40B, RAB4A, RABAC1, RABEP1, RABGGTA, RAD50, RAD51AP1, RAD52, RAD54L2, RAI1, RALY, RAP1B, RAP1GDS1, RAPGEF1, RARS2, RASGEF1A, RAVER2, RBFA, RBFOX2, RBM23, RBM41, RBMXL1, RBX1, RCCD1, RCOR3, RECQL, RECQL5, REEP3, RELL2, RFC2, RFFL, RFXANK, RGL2, RGL3, RGS10, RGS14, RGS19, RHBDF2, RHPN1, RIC1, RIN3, RIPOR1, RMI1, RNASEH2B, RNASEK, RNF10, RNF185, RNF207, RNF214, RPA1, RPF2, RPIA, RPL11, RPL17, RPP21, RPP30, RPP40, RPS10, RPUSD3, RRAS, RRM1, RRM2, RRP1B, RSU1, RUBCN, RUFY1, RUNX3, RUVBL1, RWDD2B, RWDD3, RYK, SACS, SARAF, SBNO2, SCAMP1, SCAMP2, SCAMP3, SCAMP4, SCFD1, SCLT1, SCMH1, SCNN1A, SCOC, SCRN2, SCYL3, SDHC, SEC11A, SEC61A2, SECISBP2L, SELENOI, SELENOM, SELENON, SEMA4B, SETD3, SETMAR, SEZ6L2, SFI1, SFT2D2, SFXN1, SFXN3, SGCB, SGPL1, SH3BP5, SH3RF2, SH3TC2, SHANK3, SHMT1, SHTN1, SIN3B, SIPA1, SIPA1L3, SIRAL2, SIRT6, SKP2, SLC11A2, SLC12A7, SLC12A8, SLC12A9, SLC16A5, SLC25A12, SLC25A14, SLC25A15, SLC25A17, SLC25A29, SLC26A6, SLC27A4, SLC30A6, SLC33A1, SLC35C1, SLC38A5, SLC39A11, SLC39A6, SLC44A2, SLC4A11, SLC4A3, SLC6A6, SLC71A2, SLC7A2, SMAD2, SMAD4, SMARCA4, SMARCC1, SMARCD3, SMCHD1, SMS, SMU1, SNAPIN, SNCG, SNUPN, SNX1, SNX2, SNX6, SNX7, SORBS3, SOS1, SP100, SPAG7, SPAG9, SPATA2L, SPCS1, SPG21, SPG7, SPHK2, SPPL3, SPRING1, SPRYD3, SPTAN1, SPTLC1, SQLE, SRC, SREBF1, SREBF2, SRMS, SRRM3, ST6GALNAC6, ST7, STAG2, STARD3NL, STARD4, STAT2, STEAP1, STEAP3, STK11IP, STK26, STK3, STK39, STRBP, STX18, STX4, SUGP1, SUMO1, SURF1, SVBP, SVIL, SYDE1, SZT2, TACC2, TAF5, TAF8, TATDN1, TAX1BP1, TAX1BP3, TBC1D13, TBC1D14, TBC1D24, TBC1D3, TBC1D3C, TBC1D3F, TBC1D3H, TBC1D4, TBC1D7, TBL1X, TENT4B, TEP1, TEX264, TFB2M, TFDP2, TFR2, TGFB1, THAP4, THAP5, THOC7, THYN1, TIAM1, TIMCC, TLE5, TLK1, TLN1, TM9SF4, TMBIM1, TMEFF1, TMEM120B, TMEM128, TMEM181, TMEM184B, TMEM218, TMEM25, TMEM267, TMEM39B, TMEM43, TMEM51, TMEM54, TMEM63B, TMEM68, TMEM94, TMX1, TMX2, TNIP1, TNK2, TNNT1, TNRC6B, TNRC6C, TOM1L1, TOP3B, TPCN1, TPD52L1, TPST1, TRAF2, TRAM1, TRAPPC10, TRAPPC4, TRIM35, TRIM4, TRIP6, TRIT1, TRPC4AP, TSC1, TSEN15, TSPAN3, TTC17, TTC31, TTC4, TTC8, TTLL12, TUBE1, TWF2, UBA3, UBA6, UBAC2, UBE2A, UBE2D2, UBE2E1, UBE2F, UBE2V1, UBE3B, UBE3C, UBFD1, UBQLN4, UBR3, UBR7, UFC1, UFM1, UMPS, UNC13A, UNC93B1, UNK, UPF3B, UQCRC1, URM1, UROS, USP13, USP21, USP31, USP37, USP4, USP46, USP53, USP54, VAC14, VAMP2, VAPB, VAT1, VAV2, VDR, VKORC1, VPS16, VPS26B, VPS26C, VPS35L, VPS36, VPS72, VTI1B, WARS1, WARS2, WASHC5, WBP1, WDFY1, WDHD1, WDR13, WDR45, WDR59, WDR62, WHR1, WIPI2, WLS, WSB1, XPNPEP1, XPO4, XPO7, XRCC2, XRRA1, XYLT2, YEATS2, YEATS4, YES1, YIF1A, YIPF2, YJEFN3, YJU2B, YTHDC2, ZC3H13, ZC3H7B, ZCCHC14, ZCCHC2, ZCCHC9, ZDHHC18, ZDHHC20, ZDHHC4, ZDHHC5, ZFAND3, ZFAND6, ZFP64, ZGRF1, ZMYM1, ZNF185, ZNF202, ZNF226, ZNF227, ZNF326, ZNF337, ZNF37A, ZNF397, ZNF480, ZNF507, ZNF518A, ZNF562, ZNF587, ZNF664, ZNF695, ZNF700, ZNF74, ZNF778, ZNF800, ZNF839, ZNRF1, ZZEF1
Column: ncomms15522-s6.xlsx-Y36C_specific_gene_GSEA-Unnamed_1
Caption: Supplementary Data 5Gene Set Enrichment analysis of splicing modulator regulated genes in PHF5A WT and PHF5A Y36C cell lines

Genes (1749): AATF, ABCC1, ABCD4, ABCE1, ABCF1, ABHD10, ABI1, ABI2, ABLIM1, ACAA1, ACACA, ACADM, ACBD5, ACBD6, ACD, ACIN1, ACLY, ACOT9, ACP1, ACSF3, ACSL3, ACTN4, ACTR3B, ADA, ADAM15, ADAM9, ADARB1, ADD1, ADGRA3, ADGRL1, ADIRF, ADK, ADRM1, ADSL, AFTPH, AGAP3, AGFG1, AGPAT2, AGPAT5, AGRN, AHCTF1, AHCYL1, AIG1, AIMP2, AK2, AK4, AKAP1, AKIRIN1, AKR1A1, AKT1, AKT2, ALAS1, ALCAM, ALDH16A1, ALG1, ALG3, ALKBH3, AMD1, AMMECR1L, AMOTL1, AMPD2, ANKLE2, ANKRD10, ANKRD11, ANKRD17, ANKRD18A, ANKRD27, ANKRD52, ANLN, ANP32E, ANXA1, ANXA11, ANXA2, ANXA5, AP1G1, AP1G2, AP1S3, AP2B1, AP2M1, AP2S1, AP3M1, AP3S1, APBB2, APEH, APEX2, API5, APLP2, APMAP, APP, APTX, ARAP1, ARFIP1, ARFIP2, ARFRP1, ARHGAP11A, ARHGAP12, ARHGAP17, ARHGAP18, ARHGAP23, ARHGAP27, ARHGAP29, ARHGDIA, ARHGEF11, ARHGEF12, ARHGEF7, ARID1B, ARIH2, ARL14EP, ARL16, ARMC10, ARMC8, ARPC1B, ARPP19, ARRB2, ASAH1, ASB1, ASCC1, ASPH, ASPM, ASXL1, ATAD1, ATAD3B, ATF2, ATG12, ATG13, ATG16L1, ATG3, ATG4B, ATG4D, ATG5, ATG9A, ATP13A3, ATP2A2, ATP2B1, ATP2C1, ATP5F1B, ATP5F1C, ATP5ME, ATP5PB, ATP6V0B, ATP6V0E1, ATP6V1C1, ATRIP, ATRX, ATXN2, ATXN2L, AUH, AUP1, AURKA, AURKB, AVL9, AZIN1, BAG6, BAIAP2, BANP, BAX, BBX, BCAM, BCAR1, BCAS4, BCCIP, BCL2L13, BCL7B, BCL9L, BEX3, BFAR, BIN1, BIRC5, BKGD, BLOC1S6, BLTP2, BMP2K, BOK, BORA, BRAT1, BRD2, BRD7, BRD8, BRF1, BRMS1, BSG, BTBD10, BTBD3, BTF3L4, BTG3, BTRC, BUD23, C11orf58, C18orf21, C19orf53, C1D, C1QBP, C1orf35, C8orf33, CALM2, CALU, CAMTA1, CAMTA2, CAPRIN1, CASP2, CASP8, CAST, CAV2, CBFB, CBX6, CC2D1B, CCAR1, CCAR2, CCDC112, CCDC47, CCDC57, CCDC66, CCDC90B, CCNB1, CCND1, CCND3, CCNE1, CCNT1, CCT6A, CCT7, CD151, CD164, CD46, CD59, CDC123, CDC14B, CDC20, CDC25B, CDC25C, CDC42EP1, CDC50A, CDCA3, CDCA5, CDCA7, CDCA8, CDIPT, CDK1, CDK10, CDK11A, CDK2, CDK4, CDK7, CDKN3, CDR2, CELF1, CENATAC, CENPA, CENPM, CENPN, CEP131, CEP20, CEP43, CEP57, CFDP1, CGGBP1, CHAF1A, CHCHD7, CHD3, CHEK1, CHKA, CHMP1A, CHMP2B, CHORDC1, CHTF18, CHTF8, CIAPIN1, CIT, CIZ1, CKAP5, CKB, CLASP1, CLCN3, CLDND1, CLK2, CLN3, CLNS1A, CLPTM1, CLPX, CLTC, CLUH, CMC2, CMTM8, CNIH1, CNN2, CNOT1, CNOT2, CNOT4, CNOT8, CNOT9, COA1, COASY, COMMD10, COP1, COPB2, COPG1, COPRS, COPS3, COPS6, COPS7A, COPS7B, COPZ1, COX5A, COXFA4, CPA4, CPOX, CPSF2, CPSF7, CRACR2A, CRAMP1, CREB1, CREBBP, CRIM1, CRLS1, CRYZ, CSDE1, CSE1L, CSNK1A1, CSNK1D, CSNK2A1, CSTPP1, CTBP1, CTBP2, CTDNEP1, CTDP1, CTDSP2, CTNNA1, CTPS1, CTSB, CTTN, CTU2, CUEDC1, CUL1, CUL3, CUL4A, CUX1, CXXC1, CYB561D2, CYC1, CYRIB, DAG1, DALRD3, DAP3, DAZAP1, DBF4, DBF4B, DBR1, DCAF13, DCAF17, DCAF8, DCBLD2, DCP1A, DCUN1D5, DDB1, DDHD1, DDIAS, DDOST, DDR1, DDT, DDX11, DDX19B, DDX31, DDX47, DDX5, DDX54, DDX55, DDX60L, DEF8, DENND5A, DENND5B, DENND6A, DEPDC1, DFFA, DGUOK, DHX33, DHX57, DHX9, DIAPH1, DIAPH3, DICER1, DIS3, DKC1, DLD, DLG1, DLG3, DLGAP5, DLST, DMAC2, DNAAF5, DNAJB6, DNAJC1, DNAJC2, DNAJC5, DNAJC8, DONSON, DPH2, DPH7, DPP7, DRC4, DROSHA, DSC2, DSCC1, DSP, DST, DUS1L, DUS3L, DVL1, DYNC1LI1, DYNC1LI2, DYNC2I2, DYRK2, E2F4, EAF1, ECT2, EDRF1, EED, EEF2K, EFCAB14, EFHD2, EFTUD2, EGFL7, EGLN1, EHF, EHMT1, EI24, EIF1AX, EIF2A, EIF2AK2, EIF2S2, EIF3A, EIF3B, EIF3E, EIF3G, EIF3H, EIF3I, EIF3L, EIF3M, EIF4A2, EIF4B, EIF4E2, EIF4G1, EIF4G2, EIF4H, EIF5, EIF6, ELK1, ELOB, ELOVL5, ELP2, ELP3, EMC1, EME1, ENAH, ENC1, ENKD1, ENO1, ENOPH1, ENTPD4, ENTPD6, ENTR1, ENTREP3, EP400, EPHB4, EPN1, EPS8L2, ERBIN, ERCC1, ERF, ERLEC1, ERO1A, ERRFI1, ERVMER34-1, ESD, ESPL1, ESRP2, ESYT2, ETFA, EVA1B, EWSR1, EXO1, EXOC5, EXOSC10, EXOSC2, EXOSC7, EXOSC8, EYA3, EZH2, EZR, FAM120A, FAM120AOS, FAM131A, FAM168A, FAM171A1, FAM193B, FAM241B, FAM32A, FAM3C, FAM53B, FANCA, FANCG, FAR1, FAS, FASTKD4, FBRSL1, FBXL19, FBXO9, FES, FGFR1, FHL2, FHL3, FIGNL1, FIP1L1, FIS1, FKBP10, FLAD1, FLII, FLNA, FLOT1, FLVCR1, FLYWCH2, FMR1, FOXK1, FOXM1, FPGS, FUBP1, FXR1, FYRD1, G2E3, G3BP2, GABPB1, GADD45A, GAK, GAPVD1, GAS2L1, GAS2L3, GAS6, GCAT, GCLM, GCN1, GDI1, GDI2, GEMIN7, GFM2, GGA3, GGCT, GIGYF2, GINS1, GIPC1, GLS, GLT8D1, GLUD1, GMPPB, GNB1, GNB2, GNPDA1, GOLGA2, GOLGA3, GOLGA4, GOLIM4, GOLM2, GOLT1B, GOSR1, GPATCH4, GPBP1, GPBP1L1, GPI, GPR107, GPS1, GPX4, GRB2, GRB7, GRHPR, GRINA, GRK2, GRK6, GSK3A, GSPT1, GSTP1, GTF2H3, GTF3A, GTSF1, GUCD1, GUF1, GUK1, HACD3, HARS1, HARS2, HAUS2, HBS1L, HCFC1R1, HDAC1, HDAC10, HDAC7, HDGF, HDLBP, HEATR6, HECTD1, HERPUD1, HES4, HGS, HIKESHI, HIRIP3, HJURP, HLA-E, HM13, HMG20B, HMGA1, HMGA2, HMGB1, HMGCS1, HMGXB4, HMMR, HMOX2, HNRNPA2B1, HNRNPA3, HNRNPAB, HNRNPC, HNRNPD, HNRNPDL, HNRNPH3, HNRNPK, HNRNPL, HNRNPM, HNRNPR, HP1BP3, HRAS, HSD17B10, HSF1, HSP90AA1, HSPA14, HSPA9, HSPD1, HTATSF1, HTRA2, HYCC1, HYLS1, IARS1, ICMT, IDH3B, IFNGR2, IFRD2, IFT122, IFT22, IFT54, IGF2BP2, IGF2BP3, IKBIP, IL18, ILF3, IMMP1L, INIP, INO80E, INPPL1, INSIG2, INTS13, IPO4, IPO5, IPO7, IQCB1, IQSEC1, IRAK1, IRF3, ISCU, IST1, ISYNA1, ITGA3, ITGA6, ITGB5, ITM2C, ITPK1, ITPRID2, ITPRIPL1, JADE2, JAG2, JKAMP, JMJD8, KANK2, KANSL3, KARS1, KAT2A, KAT7, KCNN4, KCTD3, KCTD9, KDM1A, KDM1B, KDM5A, KHDRBS1, KIAA1191, KIDINS220, KIF18B, KIF1C, KIF20A, KIF23, KIF2C, KITLG, KLHDC3, KLHDC4, KLHL12, KMT2D, KMT5A, KMT5B, KNOP1, KNSTRN, KPNB1, KRR1, KTN1, L3MBTL3, LAMA5, LAMB3, LAMP1, LAMTOR2, LAMTOR3, LARP1, LARP4, LARP4B, LBR, LCLAT1, LCOR, LCORL, LDLR, LENG8, LETM2, LGALS8, LIAS, LIG1, LIMK2, LLGL1, LMBR1, LMF2, LONP2, LPGAT1, LRCH3, LRPPRC, LRRC20, LRRC42, LRRC45, LRRFIP1, LRWD1, LSM1, LSM12, LSM14A, LSM14B, LSM2, LTBP3, LTBP4, LTBR, LUC7L, LUC7L3, LYAR, LYPLA2, M6PR, MACF1, MAD2L1, MAEA, MAGOH, MAL2, MALT1, MANBAL, MAP2K4, MAP3K7, MAP4, MAP4K3, MAP4K4, MAP7D1, MAPK13, MAPK14, MAPK1IP1L, MAPK8IP3, MAPKAP1, MARCHF6, MARCHF7, MARK3, MATR3, MAX, MAZ, MBD1, MBIP, MBNL1, MBNL2, MBTD1, MCAT, MCFD2, MCM10, MCM3AP, MCM4, MCMBP, MCPH1, MCRIP1, MDH1, MEAK7, MECP2, MED13, MED13L, MED14, MED25, MED31, MED6, MEF2A, MELK, MEMO1, MEST, MET, METAP1, METTL1, METTL13, METTL23, METTL26, METTL2A, MFN2, MGA, MGME1, MIB2, MINK1, MIS12, MIX23, MKKS, MKNK1, MLEC, MLLT10, MLST8, MLXIP, MMS19, MMS22L, MNAT1, MND1, MON2, MORF4L1, MORF4L2, MOSPD1, MPHOSPH9, MPRIP, MPZL1, MRM2, MROH6, MRPL14, MRPL17, MRPL22, MRPL3, MRPL33, MRPL4, MRPL43, MRPL52, MRPL53, MRPL55, MRPS10, MRPS15, MRPS18B, MRPS18C, MRPS23, MRPS28, MRPS34, MRPS5, MRRF, MRTFA, MSL1, MSLN, MST1R, MTAP, MTCH1, MTCH2, MTCL1, MTDH, MTF2, MTHFD2, MTHFD2L, MTIF2, MTMR12, MTMR2, MTMR3, MTNAP1, MTO1, MTRR, MTSS2, MTUS1, MTX1, MTX3, MYBBP1A, MYBL2, MYCBP2, MYEOV, MYG1, MYL6, MYL9, MYNN, MYO1B, MYO1C, MYO5A, MYSM1, MZT2B, NAA16, NAA35, NAB2, NAP1L1, NAP1L4, NAPG, NAPRT, NARS1, NASP, NAXD, NBDY, NBN, NCAPD3, NCAPG, NCAPG2, NCOA4, NCOR2, NDE1, NDFIP2, NDUFA10, NDUFA11, NDUFA8, NDUFAB1, NDUFB10, NDUFB8, NDUFS4, NDUFV1, NEDD1, NEMF, NET1, NETO2, NEURL4, NF2, NFAT5, NFE2L1, NFIX, NFKBIB, NFYB, NGLY1, NIN, NIPA1, NIPA2, NMT2, NMU, NOC2L, NOL11, NOL7, NOL8, NOLC1, NOP16, NOP2, NOP56, NOP58, NOTCH1, NPLOC4, NPM1, NPM3, NPRL3, NPTN, NR2C2AP, NR4A1, NRBP1, NSMCE2, NSMF, NSUN2, NT5C2, NT5C3A, NTMT1, NUB1, NUBP1, NUBP2, NUF2, NUMA1, NUP50, NUP54, NUP58, NUP85, NUS1, NUSAP1, OCIAD2, ODC1, ODR4, OGT, OLA1, OPA1, ORC1, OSBPL8, OSBPL9, OSTC, OXA1L, OXSR1, P4HB, PABIR2, PABPC1, PABPC4, PACC1, PACRGL, PACSIN2, PAFAH1B1, PAFAH1B2, PAK4, PALD1, PAN3, PAPOLA, PAQR3, PARD3, PARK7, PARL, PARP2, PARP4, PARPBP, PATL1, PAXBP1, PAXX, PBRM1, PCBP2, PCDH7, PCGF3, PCM1, PCNP, PCNX1, PCNX3, PCNX4, PCSK7, PCYT2, PDCD10, PDCD11, PDCD2L, PDCD6, PDCD6IP, PDIA6, PDLIM2, PDP1, PDPR, PDXDC1, PEA15, PEX14, PEX19, PEX2, PEX5, PFAS, PFDN1, PFDN2, PFN1, PGAM5, PGD, PGS1, PHF3, PHF5A, PHF8, PHLDB2, PHRF1, PI4KB, PICALM, PIEZO1, PIK3CB, PIMREG, PINX1, PIP4K2A, PIP4K2B, PIP4K2C, PIP5K1A, PIP5K1C, PISD, PITHD1, PITPNA, PITPNB, PKD1, PKIB, PKM, PKN2, PKN3, PKP4, PLA2G12A, PLAU, PLEC, PLEK2, PLEKHA1, PLEKHB2, PLEKHH3, PLEKHJ1, PLK3, PLK4, PLRG1, PLSCR1, PLXNB2, PML, PMM2, PNISR, PNKP, PNPT1, POGZ, POLB, POLDIP3, POLQ, POLR1C, POLR1H, POLR2B, POLR2E, POLR3A, POLRMT, POM121, POM121C, POP4, PPA1, PPARD, PPFIBP1, PPHLN1, PPIA, PPIF, PPIL3, PPP1R12A, PPP1R14B, PPP2R5C, PPP2R5D, PPP3CA, PPP4C, PPP4R1, PPP4R2, PPP4R3B, PPP6C, PPP6R1, PPP6R3, PPRC1, PQBP1, PRC1, PRDX2, PREB, PRKAA1, PRKAR2A, PRKCD, PRKX, PRORP, PROSER1, PRPF18, PRPF19, PRPF38A, PRPF38B, PRPF39, PRPF40A, PRPSAP2, PRR3, PRRC1, PRRC2A, PRRC2B, PRRC2C, PRXL2C, PSMA3, PSMA4, PSMA5, PSMB2, PSMB5, PSMC5, PSMD14, PSMD4, PSMD5, PSMD6, PSMG1, PSPH, PSTPIP2, PTBP1, PTBP3, PTK2, PTMS, PTP4A2, PTPA, PTPMT1, PTPN11, PTPN2, PTPN23, PTPN3, PTPRA, PTRH2, PTTG1IP, PUF60, PUM2, PUS1, PUSL1, PVR, PXN, PYCR1, QDPR, QRICH1, QSER1, QSOX2, QTRT2, R3HDM1, RAB11FIP1, RAB11FIP3, RAB14, RAB17, RAB1A, RAB2A, RAB35, RAB5C, RABAC1, RABEP1, RABGGTB, RAC1, RAC3, RACGAP1, RACK1, RAD54L, RAF1, RALY, RAN, RANBP3, RANGAP1, RAP1B, RAP1GAP2, RARG, RASSF1, RAVER1, RBM23, RBM25, RBM26, RBM27, RBM3, RBM34, RBM39, RBM42, RBM5, RBM6, RBM8A, RBPJ, RC3H2, RCC1, RCC2, RCE1, RECQL4, REEP4, REPS1, RFC2, RFC4, RFWD3, RGS19, RHEB, RIC1, RIF1, RIOK1, RITA1, RMP64, RNF10, RNF121, RNF181, RNF185, RNF34, RNF40, RNF44, RNF8, RNH1, RNPS1, RPAP3, RPE, RPF2, RPIA, RPL10, RPL10A, RPL24, RPL26, RPL27, RPL30, RPL36, RPL7L1, RPL9, RPLP0, RPLP2, RPN2, RPP38, RPP40, RPRD1A, RPRD2, RPS15A, RPS16, RPS2, RPS21, RPS24, RPS28, RPS3A, RPS5, RPS6KB1, RPS6KB2, RPS9, RPSA, RPTOR, RPUSD1, RRBP1, RRM1, RRN3, RSRP1, RTCA, RTN4, RUNX1, RUSC1, RUVBL1, RWDD1, RYK, S100A4, SAMD4B, SAP130, SAP30BP, SAPCD2, SAR1A, SARNP, SAT1, SAT2, SAV1, SBF1, SCAF1, SCAMP1, SCARB1, SCD, SCFD1, SCRIB, SDC4, SDF4, SDHA, SDHAF2, SDHC, SEC11A, SEC16A, SEC24B, SEC24C, SEC31A, SEC31B, SEC61A1, SECISBP2L, SEH1L, SELENOI, SEMA4B, SENP6, SEPTIN10, SEPTIN9, SETD3, SETD4, SETD5, SETMAR, SF1, SF3A3, SF3B2, SF3B3, SF3B6, SFT2D2, SGCB, SGPL1, SGSM2, SGSM3, SH2D3A, SH2D4A, SH3BP1, SH3BP2, SH3D19, SH3GL1, SHC1, SHCBP1, SHISA5, SHLD2, SHMT2, SIGIRR, SINHCAF, SIPA1L3, SIRAL2, SIRT7, SKA3, SKP2, SLAIN2, SLBP, SLC12A4, SLC16A3, SLC19A1, SLC20A1, SLC25A11, SLC25A19, SLC25A22, SLC25A26, SLC25A32, SLC25A38, SLC25A39, SLC29A1, SLC29A2, SLC2A4RG, SLC33A1, SLC35A3, SLC35F6, SLC38A2, SLC39A14, SLC39A4, SLC39A6, SLC39A9, SLC3A2, SLC41A1, SLC4A2, SLC66A2, SLC6A8, SLC71A2, SLC7A6, SLC9B2, SLCO4A1, SLMAP, SLTM, SLX9, SMAD2, SMAD4, SMAD5, SMARCA4, SMARCC1, SMARCC2, SMARCD1, SMARCD2, SMC3, SMC4, SMC5, SMCHD1, SMG5, SMG7, SMIM7, SMNDC1, SMPD4, SMS, SMU1, SMURF2, SNAPC5, SNAPIN, SNRNP200, SNRNP70, SNRPC, SNRPG, SNX14, SNX17, SNX2, SNX6, SOCS7, SOD2, SON, SP100, SPAG5, SPAG9, SPATS2, SPEG, SPEN, SPG21, SPINT1, SPOPL, SPOUT1, SPPL3, SPRING1, SPRYD3, SREBF2, SREK1, SRP19, SRPRA, SRRM1, SRRM2, SRRT, SRSF1, SRSF10, SRSF2, SRSF7, SS18L1, SSBP4, SSH1, SSR1, SSR4, ST13, ST14, ST6GALNAC4, ST7, STAG1, STAG2, STARD3NL, STARD4, STAU1, STEAP1, STK16, STK3, STOML2, STRADA, STRAP, STRN4, STX18, STX3, SUCO, SUGT1, SUMO1, SUN1, SUN2, SUPT20H, SUPT4H1, SUPT5H, SURF2, SURF4, SUZ12, SYNCRIP, SYNE4, SZRD1, TACC2, TAF1A, TAF1C, TAF2, TAF5, TARBP2, TASOR2, TATDN2, TAX1BP1, TBC1D13, TBC1D14, TBC1D17, TBC1D4, TBC1D7, TBL1XR1, TCERG1, TCF12, TCF20, TCF25, TCF7L2, TCOF1, TCP1, TEAD1, TEAD2, TEAD4, TEDC1, TELO2, TENT2, TEP1, TEPSIN, TERF1, TEX264, TEX30, TFAM, TFDP1, TFRC, THAP12, THAP4, THOC2, THOC5, THUMPD2, THUMPD3, TIAL1, TIAM1, TIMM50, TIMM9, TINF2, TKT, TLCD3A, TLK1, TLK2, TM2D3, TM9SF3, TMEM11, TMEM131, TMEM147, TMEM14B, TMEM18, TMEM181, TMEM214, TMEM25, TMEM259, TMEM263, TMEM50A, TMEM51, TMEM59, TMEM68, TMEM70, TMEM98, TMX1, TMX3, TNFRSF12A, TNFRSF1A, TNIP1, TNKS, TNPO1, TNRC18, TNRC6A, TOM1L1, TOMM20, TOMM34, TOMM40, TONSL, TOP1, TOPBP1, TOR1AIP2, TPR, TPRA1, TPT1, TRA2B, TRAF3, TRAM1, TRAPPC1, TRAPPC10, TRAPPC6B, TRIM27, TRIM28, TRIM33, TRIM35, TRIM37, TRIM65, TRIP10, TRIP12, TRIP6, TRMT1, TRMT11, TRMU, TRPM2, TRPT1, TSFM, TSN, TSPAN14, TSPAN17, TSPAN5, TSR3, TTC17, TTC3, TTF2, TTI2, TTLL4, TUBB4B, TUBGCP4, TUT1, TXLNA, TXNL4A, TXNRD1, U2AF1, U2AF1L4, U2AF2, UBA1, UBA2, UBA52, UBA6, UBAC2, UBAP1, UBC, UBE2C, UBE2D2, UBE2E1, UBE2H, UBE2J2, UBE2K, UBE2L3, UBE2O, UBE2T, UBE2W, UBE3C, UBE4A, UBL5, UBN1, UBP1, UBQLN1, UBR3, UBR7, UBTF, UBXN11, UBXN4, UBXN6, UCHL5, UFC1, UFD1, UFM1, UHRF1, ULK3, UMPS, UPP1, UQCC1, UQCRH, UQCRQ, URI1, USF2, USP10, USP14, USP3, USP34, USP47, USP54, UTP4, VAPB, VAV2, VCF1, VDAC3, VEGFA, VEZT, VKORC1, VKORC1L1, VPS26C, VPS35, VPS52, VPS72, VTA1, VTI1A, VTI1B, WAC, WARS2, WASHC5, WDHD1, WDR1, WDR18, WDR26, WDR35, WDR36, WDR45B, WDR74, WDR75, WDR90, WIPI2, WSB1, WWP1, XPNPEP1, XPO1, XPO6, XRCC3, XRCC6, YAP1, YBX1, YDJC, YEATS4, YES1, YIPF1, YME1L1, YTHDF2, YWHAB, YWHAE, YWHAZ, ZC3H13, ZC3H14, ZC3H18, ZCCHC10, ZDHHC20, ZDHHC3, ZDHHC5, ZDHHC7, ZDHHC8, ZFAND1, ZFAND3, ZMYM1, ZMYM4, ZMYND8, ZNF146, ZNF195, ZNF202, ZNF207, ZNF227, ZNF3, ZNF317, ZNF384, ZNF451, ZNF480, ZNF507, ZNF512, ZNF562, ZNF587, ZNF638, ZNF655, ZNF669, ZNF692, ZNF700, ZNF706, ZNF714, ZNF778, ZNF800, ZNHIT3, ZSCAN25, ZZZ3
Column: ncomms15522-s5.xlsx-Sheet1-Gene_Symbols
Caption: Supplementary Data 4Metadata for 2470 splicing junctions that show decreased Exon Skipping and increased Intron Retention in E7107 treated PHF5A WT cell lines compared to E7107 treated PHF5A Y36C cell lines

Paper: PMC5458519 (part 2 of 4)
